Paper: PMC5935235
Source: Rummagene, which extracts columns of genes from supplementary tables. Genes are given as human symbols even where the study used another organism, and not in the table's order.

Column: NIHMS76238-supplement-Supplementary_Tables_1__5__6__8_and_9.xlsx-Sup_Table_6-Unnamed_10
Caption: P=1.8x10-36 and identified a 38-fold-expanded trans-network of 385 genes (false discovery rate (FDR) <5%) (**Supplementary Table 1**)
Genes (20): ARAP1 ASAP3 CERS4 CFH CFHR4 GCDH LYRM9 MMP15 MPHOSPH9 NTAN1 PDXDC1 PHF20 PLCD4 POMC SBNO1 SDHAF4 STAT2 TCEA3 TTLL4 ZNF367

Column: NIHMS76238-supplement-Supplementary_Tables_1__5__6__8_and_9.xlsx-Sup_Table_8-Unnamed_0
Caption: P=1.8x10-36 and identified a 38-fold-expanded trans-network of 385 genes (false discovery rate (FDR) <5%) (**Supplementary Table 1**)
Genes (346): ABCB6 ABCC3 ABCD3 ABHD15 ACAA1 ACAD11 ACADVL ACAT1 ACO1 ACOT13 ADCY6 AGT ALDH1L1 ALDH6A1 ALG8 ALPK3 AMOT APEH APH1B APPL2 ARHGAP26 ARHGAP42 ARHGDIG ARHGEF16 ARSD ART5 ATAD1 ATG9A ATP5MK B4GALT2 BACE2 BBOF1 BCLAF3 BDH1 BEST1 BEX4 BRD3OS C11orf24 C16orf86 C1QBP C8orf82 CA5B CAMK1 CCDC77 CCL28 CCNC CCND1 CD151 CDK2AP1 CDK2AP2 CELSR2 CERS4 CETN2 CFAP298 CFAP70 CHD3 CIB2 CIDEB CILP2 CKB CLTCL1 COASY COL15A1 COX18 COX20 CP CROCC CS CTDSPL CTSA CTSF CYB5D1 CYB5R1 CYP4V2 CYS1 DCBLD2 DDAH2 DDX19A DEFB132 DHPS DIS3L DNAAF9 DOCK9 DPP7 DRC4 DRC9 DUOX1 EEIG2 EFCAB12 EIF4E3 ELOVL5 ENDOG ENTPD5 EPB41 EPB41L5 EPOP ESR2 ESRRG ESYT1 F3 FAM161B FAM171A1 FAM178B FAM53A FERMT1 FGF9 FGFRL1 FITM2 FKBP15 FLAD1 FLOT2 FOXRED1 FXYD1 FZD9 GALNT11 GAREM2 GATA3 GBP1 GBP3 GCDH GID4 GLB1L GNAQ GNB1 GPR153 GRPEL1 GSDME GSK3A GYS1 HABP4 HES6 HLA-DRB1 HR HS2ST1 HSF4 HSPA14 IDE IFT52 IMP4 INPP5B IPO9 ISCA1 IVD IZUMO4 KCND3 KCTD10 KIAA1191 KIAA1958 KLF13 KLF15 KLHL22 LAMTOR3 LBP LDHA LGALS12 LHPP LRP3 LRRC43 LSS LYRM9 LZTFL1 MAGED2 MAP1LC3B MAP3K10 MAPK8IP1 MBOAT7 MKX MMAB MMP15 MOCS2 MPV17L MSRA MTMR10 MVK MX1 MYL3 MYL5 MYRIP NCALD NDFIP2 NEO1 NGRN NIN NINJ2 NME5 NOP9 NOTCH3 NPHP3 NR2F1 NSDHL NTAN1 NTRK3 NUCB1 NUDCD3 NUDT18 NUP88 OAF OCEL1 OPLAH PACS1 PARD3 PBXIP1 PCYT2 PDIA2 PDXK PECR PEX26 PGP PGPEP1 PHETA1 PHF20 PHGDH PHKA2 PHKG2 PISD PKP2 PLA2G6 PLA2R1 PLEKHG3 PLEKHH1 PLPP7 PLXNA3 PNMA1 PNPLA3 POFUT3 POLG POLR2L POMC POR PPFIBP2 PPME1 PPP2R2A PRDX2 PREP PRMT2 PROSER2 PTCHD4 PTDSS2 PTH1R PTPDC1 PTPN22 PTPRQ PTPRU PXMP2 PYGM R3HDM1 RAB36 RAB3GAP1 RABIF RADIL RARRES2 RASA2 RASL10B RBFA REEP6 RIC3 RIDA RIMS3 RNASET2 RRAGD RRP9 RTF1 RUNDC3B SALL1 SCCPDH SCMH1 SDC3 SDHA SDHAF4 SERPING1 SGK2 SHMT1 SIAE SIX2 SLC19A1 SLC25A10 SLC25A23 SLC25A35 SLC25A4 SLC25A51 SLC26A6 SLC2A1 SLC2A4 SLC35G2 SLC38A3 SLC38A4 SLC41A1 SLC4A2 SLC5A6 SLC6A8 SLC7A10 SNAI1 SNAPC5 SNRNP25 SNTB1 SOBP SPHK2 SPON1 SPRYD3 SPTAN1 SPTB SREBF1 ST3GAL6 STARD10 STK11 STK32A STRBP STRIP2 SUSD1 SVIL SYNC TAX1BP3 TBX4 TCEA3 TFAP4 TKT TLE1 TM2D3 TM7SF2 TMEM139 TMEM192 TMEM220 TOP1MT TPMT TRABD2A TRIM67 TRMT2B TSLIG3A TSPOAP1 TTC36 TTLL7 TUBA8 TUBB TUBG1 TXNDC16 UBE2Q2 UBTD2 UNC13B URI1 VAX2 WDR86 WTIP YPEL5 ZDHHC16 ZNF117 ZNF552

Column: NIHMS76238-supplement-Supplementary_Tables_1__5__6__8_and_9.xlsx-Sup_Table_8-Unnamed_1
Caption: P=1.8x10-36 and identified a 38-fold-expanded trans-network of 385 genes (false discovery rate (FDR) <5%) (**Supplementary Table 1**)
Genes (345): ABCB6 ABCC3 ABCD3 ABHD15 ACAA1 ACAD11 ACADVL ACAT1 ACO1 ACOT13 ADCY6 AGT ALDH1L1 ALDH6A1 ALG8 ALPK3 AMOT APEH APH1B APPL2 ARHGAP26 ARHGDIG ARHGEF16 ARSD ART5 ATAD1 ATG9A ATP5MK B4GALT2 BACE2 BBOF1 BCLAF3 BDH1 BEST1 BEX4 BRD3OS C11orf24 C16orf86 C1QBP C8orf82 CA5B CAMK1 CCDC77 CCL28 CCNC CCND1 CD151 CDK2AP1 CDK2AP2 CELSR2 CERS4 CETN2 CFAP298 CFAP70 CHD3 CHP1 CIB2 CIDEB CILP2 CKB CLTCL1 CLUH COASY COL15A1 COX18 COX20 CP CROCC CS CTDSPL CTSA CTSF CYB5D1 CYB5R1 CYP4V2 CYS1 DCBLD2 DDAH2 DDX19A DEFB132 DHPS DIS3L DNAAF9 DOCK9 DPP7 DRC4 DRC9 DUOX1 EEIG2 EFCAB12 EIF4E3 ELOVL5 ENDOG ENTPD5 EPB41 EPB41L5 ESR2 ESRRG ESYT1 F3 FAM161B FAM171A1 FAM178B FAM240C FAM53A FERMT1 FGF9 FGFRL1 FITM2 FKBP15 FLAD1 FLOT2 FOXRED1 FZD9 GALNT11 GAREM2 GATA3 GBP1 GBP3 GCDH GID4 GLB1L GNAQ GNB1 GPR153 GRPEL1 GSDME GSK3A GYS1 HABP4 HES6 HLA-DRB1 HR HS2ST1 HSF4 HSPA14 IDE IFT52 IMP4 INPP5B IPO9 ISCA1 IVD IZUMO4 KCND3 KCTD10 KIAA1191 KIAA1958 KLF13 KLF15 KLHL22 LAMTOR3 LBP LDHA LGALS12 LHPP LRP3 LRRC43 LSS LYRM9 LZTFL1 LZTS3 MAGED2 MAP1LC3B MAP3K10 MAPK8IP1 MBOAT7 MKX MMAB MMP15 MOCS2 MPV17L MSRA MTMR10 MVK MX1 MYL3 MYL5 MYRIP NCALD NDFIP2 NEO1 NGRN NIN NINJ2 NME5 NOP9 NOTCH3 NPHP3 NR2F1 NSDHL NTAN1 NTRK3 NUCB1 NUDCD3 NUP88 OAF OCEL1 OPLAH PACS1 PARD3 PBXIP1 PCYT2 PDIA2 PDXK PECR PEX26 PGP PGPEP1 PHETA1 PHF20 PHGDH PHKA2 PHKG2 PISD PKP2 PLA2G6 PLA2R1 PLEKHG3 PLEKHH1 PLPP7 PLPPR4 PLXNA3 PNMA1 PNPLA3 POFUT3 POLG POLR2L POMC POR PPFIBP2 PPME1 PPP2R2A PRDX2 PREP PRMT2 PROSER2 PTCHD4 PTDSS2 PTH1R PTPDC1 PTPN22 PTPRQ PTPRU PXMP2 PYGM R3HDM1 RAB36 RAB3GAP1 RABIF RADIL RARRES2 RASA2 RBFA REEP6 RIC3 RIDA RIMS3 RNASET2 RRAGD RRP9 RTF1 RUNDC3B SALL1 SCCPDH SCMH1 SDC3 SDHA SDHAF4 SERPING1 SGK2 SHMT1 SIAE SIX2 SLC19A1 SLC25A10 SLC25A23 SLC25A35 SLC25A4 SLC25A51 SLC26A6 SLC2A1 SLC2A4 SLC35G2 SLC38A3 SLC38A4 SLC41A1 SLC4A2 SLC5A6 SLC6A8 SLC7A10 SNAI1 SNAPC5 SNRNP25 SNTB1 SOBP SPHK2 SPRYD3 SPTAN1 SPTB SREBF1 ST3GAL6 STARD10 STK11 STK32A STRBP STRIP2 SUSD1 SVIL SYNC TAX1BP3 TBX4 TCEA3 TENM3 TFAP4 TKT TLE1 TM2D3 TM7SF2 TMEM139 TMEM192 TMEM220 TOP1MT TPMT TRABD2A TRIM67 TRMT2B TSLIG3A TSPOAP1 TTC36 TTLL7 TUBA8 TUBB TUBG1 TXNDC16 UBE2Q2 UBTD2 UNC13B URI1 VAX2 WDR86 WTIP YPEL5 ZDHHC16 ZNF552
